Paper: PMC5562079
Gene lists read by software from the paper's tables and supplementary files (Rummagene). Names were converted to human gene symbols, whatever the organism studied; row order is not kept.

Column: mmr-16-02-1900.nxml--Official_gene_symbol
Caption: glutathione-disulfide reductase (GSR), insulin (INS), catalase (CAT), superoxide dismutase (SOD1) and adenosine deaminase (ADA; **Table I**)  Top ten significant glucose-6-phosphate dehydrogenase-associated genesGSRINSCATNR3C1SOD1HPRT1F8ADAAKR1A1IFNA1
Genes (10): IFNA1 AKR1A1 HPRT1 CAT INS F8 SOD1 GSR NR3C1 ADA
